Paper: PMC7021539
Gene lists read by software from the paper's tables and supplementary files (Rummagene). Names were converted to human gene symbols, whatever the organism studied; row order is not kept.

Column: mmc6.xlsx-ST6-Supplementary_Table_6_Expression_of_genes_around_locus_rs73048030_in_adipose_tissue_and_mature_adipocytes
Caption: Multimedia component 6
Genes (8): IGFL2, PPP5C, CCDC61, IGFL1, PGLYRP1, HIF3A, IGFL4, IGFL3

Column: mmc7.xlsx-ST7-Unnamed_2
Caption: Multimedia component 7
Genes (6): PREP, ITGA11, METAP1D, SLCO3A1, AGAP1, CSMD1

Column: mmc9.xlsx-ST9-Supplementary_Table_9_Function_and_expression_of_potential_candidate_genes
Caption: Multimedia component 9
Genes (34): METAP1D, ZBTB17, DYNC2I1, AGAP1, YWHAH, ITGA11, CSMD1, AMOTL1, SLCO3A1, NUP133, DLC1, HIF3A, ASB5, IGFL2, KRT77, ACTA1, GRIN2B, FCGR2C, GAN, ANKH, POLE, TGM6, WDPCP, SYNE1, IGFL3, RUFY4, ATE1, KCNQ3, ADRA1D, KRT76, PXMP2, OTULINL, PREP, CNTN4

Column: mmc8.xlsx-ST8-Unnamed_2
Caption: Multimedia component 8
Genes (29): CFAP210, CEP192, TMEM204, GGA3, CLCNKB, NT5C, MRPS7, ATE1, DEPDC5, ATP6V0C, SPEN, LLGL2, PRSS51, TELO2, POLE, SLC25A19, KLHL23, PRSS55, NUP85, IGFL3, HSPB7, PLGLB1, IFT140, SEH1L, CRAMP1, CLCNKA, FASTKD1, P2RX2, MIF4GD
